Source: Rummagene, which extracts columns of genes from supplementary tables. Genes are given as human symbols even where the study used another organism, and not in the table's order.

Genes (60): ARSA, C5AR1, C9, CALM1, CALM2, CCL24, CCR2, CD14, CD36, CD37, CD3E, CD53, CD74, CD86, CD9, CD93, CORO1A, CRP, CST7, CX3CL1, CXCL10, CXCL12, CXCL9, EIF3E, FCAR, FOSB, FYN, GZMB, HINT1, HMGB1, ICAM3, IL10, IL12A, IL12B, IL17A, IL27, IL6ST, JAK1, JUNB, LIF, LITAF, NAMPT, NCOR2, ODC1, PIM1, PRDX2, PRF1, PSME2, PTMA, PTPRC, SAA1, SAA2, SECISBP2L, SERPINA1, SOCS3, STAT3, TNFSF10, TXNIP, UBC, VCAN
Column: 41591_2024_2953_MOESM3_ESM.xlsx-TABLE13-2_Item

Paper: PMC11186793
